Paper: PMC8505253
Gene lists read by software from the paper's tables and supplementary files (Rummagene). Names were converted to human gene symbols, whatever the organism studied; row order is not kept.

Column: 41380_2020_892_MOESM2_ESM.xlsx-Archetypal_MPDs-Archetypal_MPDs-associated_genes_predicted_by_Sherlock_integrative_analysis
Caption: Combining GWAS data and frontal cortex eQTL, we identified **1**  Supplemental Materials Excel 1-Sherlock gene list_MPDs
Genes (116): ABL2, ACADS, ACP6, ADPRM, AKAP3, ALLC, AMACR, ARHGAP25, ARID3C, AS3MT, BBS9, BCAS4, BORCS7, BTN2A2, C9orf72, CCDC167, CCDC74A, CD6, CDHR1, CERS5, CFAP119, CHPT1, CHURC1, COL28A1, COX11, CRLF3, CYP4F3, CZIB, DDX11, DHTKD1, DUS2, ECE2, EFEMP1, EIF5A, ELAC2, ENTPD3, F7, FAM89A, FRMPD2, GATB, GSTM5, HEMK2, HEXIM1, HIGD1A, HMGCLL1, IBSP, IFT122, IKBIP, IL17REL, ITPA, IVD, JAK1, KHDC1L, KIF17, KLK10, KRT81, KRT83, LAMC2, LIG3, LRPAP1, LYRM9, LYZL4, MDH1B, MNMIP1, MRPL21, MS4A14, MYADML2, MYH3, NCOR2, NDE1, NME9, NOL10, ORMDL3, OTUD3, PADI4, PEBP1, PHLDB3, PLEK, PPIE, PRMT7, PSMD4, QTGAL, RAD51C, REEP6, RNASEH2B, RNF149, RPUSD3, RWDD2B, SCRG1, SGCB, SH3BGRL2, SIRAL2, SLC18A2, SLC35C1, SLC39A10, SNX16, SRPK1, STX4, TAF1C, TATDN3, TC2N, TEFM, TIMM23B, TMEM132E, TMEM220, TMPRSS5, TRPV2, UQCC6, WDR11, WDR62, WDR88, WIPF1, ZC2HC1C, ZNF268, ZNF670, ZNF880

Column: 41380_2020_892_MOESM2_ESM.xlsx-Mixed_Atypical_MPDs-Mixed_Atypical_MPDs-associated_genes_predicted_by_Sherlock_integrative_analysis
Caption: Combining GWAS data and frontal cortex eQTL, we identified **1**  Supplemental Materials Excel 1-Sherlock gene list_MPDs
Genes (92): ABCA10, AGAP4, AK7, ALLC, ANKRD30B, ARHGAP25, ARID3C, ARMC1, AS3MT, BATF3, BICDL2, BORCS7, CABYR, CAPN9, CDK3, CENPV, COLEC11, COX7A2L, CYP24A1, CZIB, DDX11, DHODH, DHTKD1, DNAAF10, DRAM2, DUS3L, EFHB, EMC1, F2RL1, FIBP, FLCN, GALNT3, GSTP1, HIGD1A, HPR, IBSP, IQGAP1, ITPA, KANK4, KHDC1L, KNSTRN, LACTB, LYRM9, MRPL19, MSC, MTG1, MUC20, MUC4, NBEAL2, NDUFAF5, NPIPA5, NSUN6, OR2L13, OTUD3, PAH, PCK2, PEBP1, PIGQ, POMZP3, PTPRCAP, RAB27A, RAPGEF3, RARRES1, RNASEH2B, RPA2, RPS27L, RTL10, SCART1, SH3BGRL2, SLC1A7, SLC25A24, SLC25A51, SLC38A8, SLC4A11, SNX19, SULT1A1, TAF1C, TAMM41, TBC1D31, TEN1, TMBIM4, TMEM216, TRAF1, TUBG2, TXNRD2, UBE2U, WWOX, YWHAZ, ZAP70, ZC2HC1C, ZNF586, ZSWIM7
